Gene lists read by software from the paper's tables and supplementary files (Rummagene). Names were converted to human gene symbols, whatever the organism studied; row order is not kept.

Genes (72): ADAMTS8, ATF3, BIRC3, BMAL2, C17orf58, CBX2, CCNE1, CDT1, CISH, CLN6, CTSV, DCTPP1, EGR2, EGR3, EHD1, ELOVL5, ENC1, EPOP, FADS1, GFPT2, GGCT, HAS3, HES6, HNRNPAB, HSPD1, IL27RA, IRF3, IRF4, ITPRIP, KATNB1, LGI2, LRRC8B, LRRC8C, MARCKSL1, MCM3, MSH6, MYO19, NCR3LG1, NFKB1, NFKB2, NFKBIA, NIPAL1, NOLC1, NOP56, NOP58, NUP210, PAICS, PAQR4, PIM1, PNP, PPAT, PRPS2, PTMA, REL, RPP25, S1PR3, SLBP, SLC25A19, SLC7A2, SLCO4A1, SPHK1, STAT5A, TGFB3, TNFAIP3, TNFRSF21, TNFRSF9, TRAF1, ULBP1, VASH2, VCAM1, XRCC3, ZMYND19
Column: mmc4.pdf-0-Gene

Genes (71): ALOX15, APEX2, APOL2, BDKRB2, BRI3BP, C1QTNF1, CBR3, CCL2, CCL20, CD274, CGAS, CHAF1B, CYP7B1, DIRAS3, DNMT1, DUSP5, EGLN3, EGR1, EZH2, FAM111B, FERMT1, FOXA1, GCH1, HBEGF, HSPG2, IER2, IL11, IL17RB, IL6, INSIG2, JUNB, KCNA1, LAMB3, LRP8, MAFF, MAP3K8, MCM6, MICALL2, MSH2, NCOA7, NETO2, NUCLEOLIN, ODC1, ORAI1, PIK3R3, PMAIP1, POLR1E, PPIF, RAMP1, RBBP8, RELT, RFC2, RNF19B, RPS6KA3, SGPP2, SLC5A6, SNAP25, SRSF12, STOX2, TGIF2, TIE1, TIPIN, TLNRD1, TMEM164, TMEM201, UCK2, URB2, VEGFA, ZNF267, ZNF367, ZNF850
Column: mmc4.pdf-1-ENSG00000107020

Genes (67): ARID5A, ARK2C, ATF5, BATF3, BEND3, CASP2, CCL11, CCL26, CCNE2, CDH3, CENPV, CHAC1, CLMP, CREB5, CSMD2, CXCL10, CYP27B1, DONSON, ENOX1, FKBP5, FOS, G0S2, GNAL, HOMER1, IL18R1, IL7R, ISOC1, JPH1, KCNC4, LONRF2, MAMLD1, MAP3K14, MARCHF3, MCM2, MCM7, MORC4, MYB, MYO3A, NASP, NPM3, NR2C2AP, NR4A1, NUDT8, PASK, PCSK9, PDZRN4, PIM3, POLA1, POLE, RGS10, SAMD1, SLC22A4, SLC25A25, SLC9A9, SLCO2A1, SSTR2, STK4, SUV39H2, TFR2, TLCD1, TNC, TNFAIP8, TOE1, TRAF2, USP31, ZNF48, ZNF730
Column: mmc4.pdf-2-ENSG00000104635

Genes (73): ACVR1C, ALPK2, AP3B2, ARG2, BHMT, BRCA1, BTG3, CA8, CARD9, CCDC88C, CCL22, CDC42EP4, CDCA7, CEP15, COCH, CPNE8, CSRP1, DDX11, DPYSL4, DUSP2, FASN, FBXL6, FLNC, FMNL3, GALNT18, GATM, GINS4, GLB1L2, HELLS, HEYL, HUNK, ICAM1, INSIG1, KHK, LRFN5, MCM4, MCM5, MEGF11, MEIS1, MYOM2, NFKBIE, NINJ1, NLRP10, NPTX2, NTRK3, NXT1, PDLIM4, PFKFB4, PHLDA2, POLR3K, PPARD, RASD1, RASGRP1, RDH10, RELB, SLC19A1, SLC35F2, SLC39A8, SLC43A2, SLC6A17, SPATA13, TCIM, TEC, TFAP4, TM7SF2, TMPO, TNFAIP2, TTYH2, TUBA4A, TUBB2A, USP1, WDHD1, ZDHHC14
Column: mmc4.pdf-3-ENSG00000099958

Genes (69): ACAT2, ADAM22, AMPD3, ANP32B, B3GNT5, B4GALNT1, BAALC, C3orf52, CAMK4, CD83, CDC25A, CFAP58, CHAC2, CHRNA5, COL22A1, COL7A1, CSRNP1, CX3CL1, CXCL2, FANCA, HES4, IRX3, KREMEN1, LBHD1, LEF1, LIPG, LMCD1, LMNB1, MBNL3, MICB, NEFH, NFKBID, NQO2, NR4A3, PARP12, PDE4D, PDPN, PHGDH, PKDCC, PLXNA4, POLE2, PPP1R14C, PTGER2, PTGS2, RASSF5, RGS16, RHOF, RTL9, SEMA6A, SH3TC1, SLC19A2, SLC43A3, SLCO5A1, SLFN11, SNCAIP, ST3GAL1, STRIP2, TEX15, TMEM97, TNFSF15, TONSL, TSLP, TUBB2B, TYMS, ULBP3, VDR, WDR4, WDR76, ZFPM2
Column: mmc4.pdf-4-ENSG00000146555

Genes (71): ADD2, AKAP5, BAMBI, BRME1, BRSK2, CCL5, CDC6, CDC7, CENPK, CHAF1A, CHI3L2, CLSTN3, COLEC12, CSF1, CSPG5, CSRP2, CXCL8, CXCR4, DGKD, EFHD2, ERFE, EVA1C, FABP5, FADS2, FAM184A, FANCG, FEN1, FSD1L, GLI1, GPRIN1, GRIN2A, HS6ST2, IL15, JAK3, KCNJ12, KIAA0040, LIF, MSI1, MSX1, MVD, MYBL2, NECTIN1, NHSL2, NPNT, OLFM1, ORC1, OSBP2, PCSK1, PDE3B, PDLIM3, PEG10, PLXNA2, PTPRE, RAB38, RECQL4, RELL1, RHOU, RMI1, SCD, SCX, SLC16A6, SOX11, SPIRE2, STXBP6, TIPE3, TNFSF18, TPRG1, TYMP, UCP2, UHRF1, XYLT1
Column: mmc4.pdf-5-ENSG00000187479

Genes (71): ALDH1A2, ALDH1A3, AMZ1, ASF1B, CBLN2, CCDC74B, CCN4, CENPU, CHDH, CLCF1, CLSPN, CMYA5, COL4A4, CRISPLD1, CXCL14, CXCL5, CXCL6, DLX1, DNAH11, E2F1, EMP2, EPHA4, F3, FAM135B, FAM81A, GINS1, GINS2, GPR183, IL15RA, IL32, IL34, KCNK2, KCNQ3, KIF1A, KIRREL3, LOC102724159, LYPD6, MAMDC4, MFSD2A, NAMPT, NCALD, NDP, NKX3-1, NRG1, NTN1, OLFM2, PCDH7, PCLAF, PDE4A, PDE4B, PDZK1IP1, PITPNC1, PKMYT1, PRIM1, RNF227, RSPO3, RTN1, RYR3, SFMBT2, SLFN13, SORBS1, SPIN4, SPON1, STOX1, STRA6, STX11, SYTL4, TCF7, TIFA, TMEM26, TXK
Column: mmc4.pdf-6-ENSG00000120278

Genes (54): ADAMTS15, ADAMTS4, ADAMTS9, BCL2A1, BEGAIN, BLM, CDC45, CITED4, CNKSR2, COL4A3, CST2, CXCL1, CYTL1, DAPK2, DCLK1, DTL, EREG, ESCO2, GAP43, GJB2, GPR158, GUCY1B1, H2AC12, HTRA3, IGFBP1, IL33, KCNK3, L3MBTL4, LAMP3, MCM10, MME, MMP10, MMP9, NPPB, NPTX1, PDGFB, PKP1, PPM1E, PRRG4, RGS1, RRM2, SLC1A2, SYT9, SYTL3, TAC1, TAGLN3, TEDC2, TFPI2, THBD, THEMIS2, TICRR, TSPAN2, UNC5B, XRCC2
Column: mmc4.pdf-7-ENSG00000123610

Genes (49): ACSS1, ADAMTS3, ADAMTS5, AHNAK2, AKR1C3, ANKEF1, AOX1, ARHGAP24, BMF, CCN3, CDKL2, CEMIP, CGNL1, CREBRF, CSRNP3, DBP, EVI2A, FAM13C, FAXDC2, FIGN, HKDC1, HRK, KBTBD3, KLHL24, KSR2, LRRN2, MAL2, MAPK10, MCF2, MCTP1, NBEA, NCAM1, NIPAL3, NMNAT3, PIK3IP1, PLCG2, RBM43, RUNX2, SATB1, SELENOP, SLC2A12, STON1, SYTL2, TCP11L2, TLL2, TMEM229B, TMEM8B, UGT2B7, WNT2B
Column: mmc4.pdf-8-Gene

Genes (49): ABCA12, ADHFE1, ALDH3B1, ALS2CL, ANGPTL1, ANGPTL7, AP1M2, ARL4D, BANK1, CALCRL, CPEB1, CUBN, DEPTOR, DIRAS2, FAT2, FIBIN, FLG, FMO4, GALM, GASK1B, GCNT3, GDF5, IGFN1, KCNJ6, LRATD2, MBP, MEGF10, MGARP, NPTXR, NTNG1, OLFML2B, PAIP2B, PDE1A, PLCB4, PPARGC1A, PPL, RAPGEF3, RASSF9, SLC40A1, SOX6, STK32A, THSD7A, TMEM140, TMEM86A, TMT1A, TSPAN12, TTN, TXNIP, VAV3
Column: mmc4.pdf-9-ENSG00000110002

Genes (46): ABCA9, ALDH1A1, ANGPT1, ARHGEF37, BCO1, CCDC198, CD14, CD84, CDK15, CDKN1C, CHST9, CMKLR2, CNR1, COL21A1, DCDC2, DENND2A, DPP4, EPS8L2, ESPN, GDPD5, GPNMB, HES2, HLF, HOGA1, HTRA4, ITGB4, KCNB1, KCNB2, KCNH7, KLHL6, MARCHF1, PDE9A, RP1, SCG2, SLC48A1, SLC7A14, SLCO4C1, SPX, SUCNR1, SULT1C2, TM4SF18, TMEM132B, TNXB, UNC80, VEPH1, XKR4
Column: mmc4.pdf-10-ENSG00000196220

Genes (31): ABCA10, ACP5, ADAM33, AKR1C1, ATOH8, CYGB, EBF2, EMCN, FCGR3A, FMO2, FPR3, FSTL5, GRM1, IRAG1, ITGA8, MMP12, MS4A7, MSR1, MYOM1, MYOZ2, NOS1, OSTN, PECAM1, PRKG2, PTPRC, RAB27B, RNASE6, SEMA6D, SIM1, SLC38A11, SLCO1A2
Column: mmc4.pdf-11-ENSG00000164220

Genes (66): ADAMTS8, ALOX15, ARK2C, ATF3, BIRC3, BMAL2, CBX2, CCL11, CCL2, CCL26, CDT1, CISH, CLN6, CTSV, DCTPP1, EGR1, EGR2, ELOVL5, ENC1, EPOP, FADS1, GFPT2, GGCT, HAS3, HES6, HNRNPAB, HSPD1, IL6, IRF3, ITPRIP, KATNB1, LGI2, LRP8, LRRC8C, MARCKSL1, MCM3, MSH6, MYO19, NCR3LG1, NFKB2, NFKBIA, NIPAL1, NOLC1, NOP56, NUP210, PAICS, PAQR4, PNP, POLR1E, PPAT, PRPS2, PTMA, RBBP8, RPP25, S1PR3, SLBP, SLCO4A1, SPHK1, TMEM201, TNFRSF9, TRAF1, ULBP1, VASH2, VCAM1, XRCC3, ZNF730
Column: mmc4.pdf-12-Gene

Genes (62): AKAP1, BATF3, BDKRB2, BRI3BP, C17orf58, C1QTNF1, CBR3, CCNE1, CDC42EP4, CHAC1, CHAF1B, CYP7B1, DERL3, DUSP5, EZH2, FAM111B, GCH1, GLB1L2, HBEGF, HSPG2, IL11, IL17RB, IL27RA, INSIG2, JPH1, KCNC4, KHK, LONRF2, LRRC8B, MAP3K14, MCM7, MYB, MYO3A, NETO2, NLRP10, NR2C2AP, NR4A1, NUCLEOLIN, NUDT8, PDZK1IP1, PHGDH, PIM1, PLGRKT, POLE, REL, RNF19B, RRS1, SGPP2, SLC25A19, SLC7A2, SLCO2A1, SNAP25, SRSF12, TGFB3, TGIF2, TIPIN, TLCD1, TNC, TNFAIP3, TNFAIP8, TNFRSF21, ZNF367
Column: mmc4.pdf-13-ENSG00000179388

Genes (60): ADD2, ALPK2, BHMT, CA8, CCDC88C, CCNE2, CD274, CDCA7, CDH3, CENPV, CEP15, CGAS, CXCL10, DIRAS3, EGLN3, FASN, FKBP5, FOS, GALNT18, GNAL, HOMER1, IL18R1, INSIG1, IRF4, JUNB, KCNJ12, LBHD1, MARCHF3, MBNL3, MCM2, MCM4, MCM5, MEIS1, NEFH, NPTX2, NTRK3, PASK, PCSK9, PDLIM4, PEG10, POLR3K, PPARGC1B, RAMP1, RDH10, RELB, SLC19A1, SLC22A4, SPATA13, STAT5A, TCIM, TEX15, TFAP4, TFR2, TMEM97, TOE1, TONSL, TTYH2, TUBB2A, VDR, ZDHHC14
Column: mmc4.pdf-14-ENSG00000149809

Genes (64): ADAM22, AP3B2, ARG2, BEND3, BRSK2, C3orf52, CARD9, CBLN2, CCL20, CCL22, CDH24, CHAC2, CHRNA5, CLMP, CMYA5, CPNE8, CRISPLD1, CSRP1, DUSP2, EFHD2, EVA1C, FABP5, FAM184A, FANCA, G0S2, HELLS, HS6ST2, HUNK, IL15, KCNA1, LAMB3, LMCD1, LMNB1, LYPD6, MAP3K8, MEGF11, MVD, NFKBIE, OLFM1, PCLAF, PCSK1, PDZRN4, PLXNA4, POLE2, PPARD, RASD1, RASSF5, RECQL4, RHOU, RYR3, SLC16A6, SLC43A2, SLC6A17, SNCAIP, SPIN4, SSTR2, ST6GAL1, STRIP2, TIE1, TUBA4A, TUBB2B, TYMS, UCP2, WDR76
Column: mmc4.pdf-15-ENSG00000092421

Genes (66): ACVR1C, AKAP5, ANKS1B, BAALC, BRME1, CAMK4, CDC25A, CDC6, CENPK, CENPU, CHI3L2, CLSPN, COCH, COL4A4, CSPG5, CXCL2, CXCR4, DAPK2, DGKD, DLX1, E2F1, EMP2, F3, FAM135B, FAM81A, FOXA1, GATM, GLI1, GPR137C, HS3ST1, ICAM1, IGFBP1, IGFBPL1, IL7R, IRX3, KCNK2, KCNK3, KIRREL3, LAMA3, LOC102724159, LRFN5, MFSD2A, MMP28, MYBL2, ORC1, PDE3B, PKDCC, PKMYT1, PPM1E, PPP1R14C, PRIM1, PTGER2, RGS16, RTL9, SCX, SH3TC1, SLCO5A1, SLFN11, SOX11, STMN3, STXBP6, TMEM26, TNFAIP2, TNFAIP6, TNFSF18, UHRF1
Column: mmc4.pdf-16-ENSG00000006210

Genes (56): ADAMTS15, ALDH1A3, ASF1B, BEGAIN, CCL5, CCN4, CD83, CDC45, COL4A3, COLEC12, CST2, CXCL1, CXCL14, CXCL5, CXCL6, CXCL8, CYP27B1, CYTL1, DTL, EREG, FGL2, FLRT3, GAP43, GJB2, GPR158, HEYL, IL15RA, IL34, KIAA0040, LIPG, LRRTM2, MCM10, MME, MSX1, MYOM2, NCALD, NHSL2, PCDH7, PDE4B, PDLIM3, PKP1, PTGES, RRM2, RSPO3, SLFN13, SMN1, SPON1, STRA6, TAC1, TFPI2, THBD, TICRR, TNFSF15, TPRG1, XRCC2, XYLT1
Column: mmc4.pdf-17-ENSG00000124479

Genes (54): ABCA12, ACSS1, AHNAK2, ALDH1A1, ANGPTL1, ANGPTL7, ANKEF1, AP1M2, BMF, CD14, CD84, CUBN, DBP, ESPN, EVI2A, FAM13C, FAT2, FAXDC2, FLG, FMO4, FPR3, GCNT3, GDF5, GPNMB, HAVCR2, HES2, HKDC1, HRK, HTRA4, IMPG2, KCNJ6, KLHL6, KSR2, LAIR1, MBP, MMP12, NIPAL3, PDE1A, PIK3AP1, PPL, SELENOP, SLAMF7, SLC2A12, SPX, STON1, SYTL5, TCP11L2, TMEM132B, TMEM140, TMT1A, TTN, TXNIP, UNC80, WNT2B
Column: mmc4.pdf-18-Gene

Genes (52): A2M, ACP5, ADAM33, APOC1, C1QB, C1QC, C5AR1, CD36, CD53, CDK15, CHI3L1, CHIT1, COL21A1, CTSS, CYBB, FCER1G, FCGR2A, FCGR3A, FMO2, GRM1, HLA-DMB, HLA-DOA, HLA-DQA1, HOGA1, HS3ST2, IGSF6, IRAG1, ITGAX, ITGB2, KCNB1, LAPTM5, LSP1, LYZ, MSR1, MYH11, MYOM1, MYOZ2, PECAM1, PLA2G7, PLPPR4, PTPRC, RNASE6, S100A4, SCG2, SDS, SLC37A2, SLC38A11, SLCO2B1, SUCNR1, TREM2, TYROBP, XKR4
Column: mmc4.pdf-19-ENSG00000242808

Genes (15): ACAN, CD163, EMCN, GALNT6, HLA-DPA1, HLA-DQB1, HLA-DRA, ITGA8, KLHL30, LUZP2, MGP, MS4A7, MYO1F, NCF2, NCKAP1L
Column: mmc4.pdf-20-ENSG00000183878

Genes (56): ADAMTS8, ALDH1A2, ALOX15, AMPD3, BCL2A1, BDKRB2, BIRC3, CCL20, CCL26, CCL5, CD83, CFAP58, COCH, COLEC12, CXCL10, CYP27B1, DIRAS3, EGR2, EGR3, EPOP, FOXA1, G0S2, GATM, GFPT2, GPR183, HEYL, ICAM1, IL11, IL7R, IRF4, KCNA1, LAMB3, LGI2, LIPG, LRFN5, MAP2K6, MAP3K8, MMP9, MYH11, MYOM2, NR4A3, OGDHL, PDZRN4, PTGS2, RAMP1, RCSD1, REL, RGS1, SGPP2, SSTR2, TIE1, TNFRSF9, TNFSF15, TPRG1, TRAF1, TSLP
Column: mmc4.pdf-21-Gene

Genes (13): CCL22, COL5A3, CXCL2, CXCL5, CXCR4, DUSP2, HLA-DQA1, ITGAX, LPL, MMP10, MYRIP, RASSF5, SYT9
Column: mmc4.pdf-22-ENSG00000130176

Genes (45): ADAM10, ADH5, AGL, AGTR1, ANXA2, AP1G1, APC, ARFIP1, ARL6IP5, AXL, CAT, CCND1, CLTC, CPD, CTSA, CUL4B, FAM3C, GLG1, GSK3B, ITGB5, KRAS, LDOC1, MKLN1, MYO6, NFAT5, PGRMC2, PHACTR2, PKN2, PRKAR1A, PSEN1, RAB2A, RAB3B, RAB6A, RAPGEF2, SCAMP1, SEL1L, SKIC3, SLC35A1, SRPK2, STRN, UBA3, UBE2H, UBL3, VPS4B, ZNF148
Column: mmc6.pdf-0-target_symbol; mmc6.pdf-0-target_ensembl

Genes (45): AGO4, ANTXR1, ARL8B, ATP6V1H, ATPAF1, CAB39, CD109, CDC73, CHD9, CORO1B, CPEB4, CYP2U1, DCAF10, DIAPH3, EDEM3, EXOC2, EXOC7, FITM2, GAPVD1, HBP1, KANK2, KRCC1, LONP2, LTN1, MAN1A2, OSBPL9, RAB30, RETSAT, RSF1, RTF2, SACM1L, SH3BP4, SNX6, TBC1D8B, TMEM167A, TRAK1, TRAM1, UBR4, VPS35L, WBP1L, WDFY1, WDR11, ZNF160, ZNF561, ZNF652
Column: mmc6.pdf-1-NCKAP1; mmc6.pdf-1-ENSG00000061676

Genes (45): AAK1, ACTR10, AKAP10, ANKRD12, ANKRD6, BTBD1, C6orf120, CACUL1, CD99L2, CLCN3, CTNND1, CYB561D1, DENND1B, DYNC1I1, DYRK2, GALC, GNS, IL13RA1, KDM5A, KDM5B, KIF3A, NDFIP1, NTNG1, RC3H2, RGP1, RICTOR, RUFY2, SLC26A11, SNAP23, SOS1, SPRTN, STPG1, STRN3, TAOK1, TBK1, TM9SF3, TRIM23, TRMT1L, UACA, USP48, UTP14C, VCPIP1, XRN1, ZKSCAN1, ZMYM2
Column: mmc6.pdf-2-FAM76A; mmc6.pdf-2-ENSG00000009780

Genes (45): AP4E1, APBB2, ARL1, ASF1A, ATP6V1G1, BNIP2, CARD6, CEP126, CMTR2, COBLL1, CTTNBP2NL, EIF2AK4, EPS8, EXT1, FAM8A1, FCHO2, FHIP2A, GYG1, HDAC9, HMGA2, ITSN1, LMBRD2, LZTFL1, PLAG1, PLEKHB2, PPIC, PRKAG2, PTEN, RAB1A, RIT1, RNF146, RRAGB, RSBN1, SERINC1, SORT1, TBC1D15, TBC1D23, TLK1, TMEM144, TNRC6A, UBE2W, USF3, USP9X, WASHC4, WDR44
Column: mmc6.pdf-3-CIR1; mmc6.pdf-3-ENSG00000138433

Genes (44): ABL2, ACBD3, ATP9A, BSDC1, C6orf89, CEP350, FRS2, GBA1, GOLPH3L, HCFC2, HELZ, HIPK1, KCTD7, LAMP2, LATS2, MID2, MIER1, NXPE3, OSBPL2, PAM, PHF20L1, PRR16, RASAL2, RELCH, RHOBTB1, RNF111, SGCB, SLC2A12, SLC35F5, SLC44A2, SYT14, TBC1D20, TBCEL, TGFBR2, TMEM245, TMOD2, UBR3, VCF1, XIAP, ZBTB41, ZDBF2, ZFP3, ZMYM4, ZMYND11
Column: mmc6.pdf-4-BBS10

Genes (45): ABL2, ACBD3, ATP9A, BSDC1, C6orf89, CEP350, FRS2, GBA1, GOLPH3L, HCFC2, HELZ, HIPK1, KCTD7, LAMP2, LATS2, MAP3K20, MID2, MIER1, NXPE3, OSBPL2, PAM, PHF20L1, PRR16, RASAL2, RELCH, RHOBTB1, RNF111, SGCB, SLC2A12, SLC35F5, SLC44A2, SYT14, TBC1D20, TBCEL, TGFBR2, TMEM245, TMOD2, UBR3, VCF1, XIAP, ZBTB41, ZDBF2, ZFP3, ZMYM4, ZMYND11
Column: mmc6.pdf-4-ENSG00000179941

Genes (44): AMOTL2, ARL2BP, BAIAP2L1, CCNYL1, CCPG1, CDKL2, COG6, CREG1, DCAF17, DTNA, ESYT2, EXOC8, FBXO9, GALT, GPR107, GTF2H5, LEPROT, LRCH2, LYSMD3, MDM2, MFAP3, NT5DC1, NUDT4, PCGF5, PERP, PHF21A, PIGK, PIGN, RAB22A, RABGAP1, SERINC3, SH3D19, SH3TC2, SLC49A4, SPRY3, STK17A, STON1, TNS3, TRIQK, TVP23C, YIPF5, ZFAND6, ZNF365, ZXDB
Column: mmc6.pdf-5-HERC3; mmc6.pdf-5-ENSG00000138641

Genes (45): AKTIP, ARFGEF1, ATP7A, ATRN, BBX, BLZF1, C14orf119, CDC50A, CLIP3, CRIM1, DGKA, DNAAF9, DST, ERP44, FPGT, FYRD1, GDAP2, IMPACT, KCTD16, KDSR, KLHDC1, LHFPL2, MAGED2, MBP, MPP7, NAP1L2, NBR1, NEK1, NIPAL3, PIK3C2A, PRKAB2, PTPN21, RAB3GAP1, RETREG3, RHOT1, SLMAP, SPOP, STAM2, TATDN3, TET2, TRAPPC3, TTN, USP30, YTHDF3, ZNF480
Column: mmc6.pdf-6-ZHX3; mmc6.pdf-6-ENSG00000174306

Genes (45): ABCA1, ACOT9, ACOX1, ANKIB1, ANKRD50, BHMT2, C14orf119, CEP104, CEP170, COX19, CYB561D1, DAB2, FGD4, FYCO1, GINM1, GOLGA2, GPR155, KCNK6, LUZP2, MAN2B2, MFAP3L, MFN1, MINK1, MOSPD2, NKIRAS1, OCIAD1, POLR3F, PON2, PRR16, RAB11FIP5, RBM20, REEP3, RGMB, SAR1B, SERF2, SERINC1, SH3BP5L, TAOK3, TMEM242, UBE2W, USP32, VPS50, WDR37, ZBTB7A, ZDHHC20
Column: mmc6.pdf-9-SAMD8; mmc6.pdf-9-ENSG00000156671

Genes (44): ADAMTSL5, APBB2, B3GALT2, BNIP3L, BPNT2, CDC37L1, CSRNP3, DEDD, EPHA5, FAM177A1, FAT4, FRMD6, GAB1, GOLGA1, IQSEC1, KCNMA1, KIF3B, LONP2, MINDY3, NCOA3, OSR1, PAM, PBLD, PBX3, PDGFRA, PURA, RAB27B, RND3, RNF6, SEMA5A, SERP1, SNX25, SNX3, SOS1, STK38, TAOK1, TBC1D20, TBCEL, TMEM245, TMEM25, TRIM36, USP53, WDR26, XRN1
Column: mmc6.pdf-10-SLC46A3

Genes (45): ADAMTSL5, APBB2, B3GALT2, BNIP3L, BPNT2, CDC37L1, CSRNP3, DEDD, EPHA5, FAM177A1, FAT4, FRMD6, GAB1, GOLGA1, IQSEC1, KCNMA1, KIF3B, LONP2, MAP3K20, MINDY3, NCOA3, OSR1, PAM, PBLD, PBX3, PDGFRA, PURA, RAB27B, RND3, RNF6, SEMA5A, SERP1, SNX25, SNX3, SOS1, STK38, TAOK1, TBC1D20, TBCEL, TMEM245, TMEM25, TRIM36, USP53, WDR26, XRN1
Column: mmc6.pdf-10-ENSG00000139508

Genes (44): ABL2, ACAP2, AHNAK, AKTIP, AP1G1, ARL1, CELF2, CEP126, CNTN3, CRIM1, CTSA, CYP2U1, DPP8, EBF1, EIF4E2, EXT1, F2RL2, FSTL1, GBF1, GJA1, JAZF1, KIRREL1, LANCL3, MAGT1, MEF2A, MKLN1, MTDH, NTN4, PAFAH2, PDLIM5, PDZD11, PLAG1, RAB23, RAB30, RAB3B, RAPGEF4, RB1CC1, RNF11, SGIP1, SIKE1, TMUB2, TUSC3, TXNDC15, UBE2K
Column: mmc6.pdf-11-CASC4; mmc6.pdf-11-ENSG00000166734

Genes (43): ACTR3, ARIH1, ATP8B1, BTBD9, CAPN7, CCDC50, CITED2, CPEB4, DPP4, FBXO32, FIBIN, FITM2, GIT2, H2AJ, HMGA2, HPS5, IGF2BP1, IKBIP, INO80D, ITCH, JRKL, KCNE4, MAN1A2, MOB1B, PAFAH1B2, RAB11A, RAB31, REEP5, RGS7BP, RUBCN, RXFP1, SEC23A, SLC35E3, SSR1, TMEM167A, TRMT9B, TTPAL, UBE2Q2, UBE3B, VGLL3, WASF3, ZDHHC17, ZNF671
Column: mmc6.pdf-12-PRKG1

Genes (44): ACTR3, ARIH1, ATP8B1, BTBD9, CAPN7, CCDC50, CITED2, CPEB4, DPP4, FBXO32, FIBIN, FITM2, GIT2, H2AJ, HMGA2, HPS5, IGF2BP1, IKBIP, INO80D, ITCH, JRKL, KCNE4, MAN1A2, MOB1B, PAFAH1B2, PEAK1, RAB11A, RAB31, REEP5, RGS7BP, RUBCN, RXFP1, SEC23A, SLC35E3, SSR1, TMEM167A, TRMT9B, TTPAL, UBE2Q2, UBE3B, VGLL3, WASF3, ZDHHC17, ZNF671
Column: mmc6.pdf-12-ENSG00000185532

Genes (44): ATG12, ATP7B, CAPN2, CD109, CNOT12, CTSK, DAAM1, DENND10, DNAJC16, DOCK5, DSTYK, GMFB, GOLGB1, HAPSTR1, INPP5F, KAT2B, KCTD9, KLHL20, LMAN1, LYSMD3, MAP4K5, MMP2, NCKAP1, NEDD4, NEK7, PIK3C3, PRR15, PXDN, RAPGEF2, RHOA, RHOBTB1, RNASEL, SAR1A, SMARCD3, SORBS2, SPTBN1, SPTLC1, STRIP1, TMEM168, TRAF6, UBR1, UHMK1, WASHC4, ZBTB43
Column: mmc6.pdf-13-OSBPL2

Genes (45): ATG12, ATP7B, CAPN2, CD109, CEBPZOS, CNOT12, CTSK, DAAM1, DENND10, DNAJC16, DOCK5, DSTYK, GMFB, GOLGB1, HAPSTR1, INPP5F, KAT2B, KCTD9, KLHL20, LMAN1, LYSMD3, MAP4K5, MMP2, NCKAP1, NEDD4, NEK7, PIK3C3, PRR15, PXDN, RAPGEF2, RHOA, RHOBTB1, RNASEL, SAR1A, SMARCD3, SORBS2, SPTBN1, SPTLC1, STRIP1, TMEM168, TRAF6, UBR1, UHMK1, WASHC4, ZBTB43
Column: mmc6.pdf-13-ENSG00000130703

Genes (44): ACVR1, ADD1, AHRR, AP3B1, ARCN1, ATF6, BTRC, CALCOCO2, CCDC186, CDC73, CEP350, CLSTN1, COMMD2, CPD, CUBN, DENND2C, ERP44, ETFA, FAM91A1, FNDC3B, KDM5A, LIN7A, MBNL1, MIGA1, MOB4, NT5C2, OGA, PAK2, PCNX4, PHF20, PPP1R12A, PPP1R3C, PPP3CA, PRRX1, PSEN1, STAM2, SUSD1, SWAP70, SYT16, TIPARP, TNFRSF10D, VIM, VPS8, ZNF561
Column: mmc6.pdf-15-EDIL3; mmc6.pdf-15-ENSG00000164176

Genes (45): ADAM23, ADAMTS6, ADIPOR1, ANKRD28, ATP6AP1, CDC50A, CPEB2, DKK2, DMD, DNAJC13, DST, DTNA, EHD3, HERC4, HIF1A, KCTD20, KRAS, LDLRAP1, MARK3, MTMR2, MYO5A, NDEL1, PARP8, PCYT1A, PHACTR2, PLEKHB2, PSMF1, PTP4A2, PUS10, RAB5C, RAP2B, SLC35A3, SNTB1, SSH1, STRN3, TANC2, THRA, TM2D2, TVP23B, USP9Y, YIPF2, YTHDF3, ZHX1, ZMPSTE24, ZNF677
Column: mmc6.pdf-16-PIP4K2C; mmc6.pdf-16-ENSG00000166908

Genes (45): ABI1, ADAM9, ADAMTS1, AKAP9, ANO6, AP2B1, AP4E1, ATP6V1G1, ATXN7L1, CAB39, CCN2, COX7A2L, EXT2, FAM3C, FHIP2B, GNG12, IRS1, ITFG1, ITGA4, KIF13A, LAMC1, LYST, MAP3K12, MARK4, MYOCD, PAFAH1B1, PALLD, PLEKHM1, PSME4, PTPN21, RALGAPB, RBM24, RETREG3, RNF111, SUMF1, SYNE1, SYNPO2, TGDS, TNPO1, TNS1, UBFD1, VPS29, WIZ, WNT5A, ZBTB41
Column: mmc6.pdf-17-AAK1; mmc6.pdf-17-ENSG00000115977

Genes (43): ANKRD34A, ASB8, BLZF1, C1orf198, CNNM2, CNST, COPA, DDAH1, DDOST, DGUOK, GALNT6, GLB1L, HDAC8, HNRNPH2, HSCB, IFI27L2, ITM2C, KDELR2, LPCAT2, LTAP1, MAP4, MAX, PDHX, PLAUR, PPM1K, RALA, RANBP6, RBFOX2, RECK, RNF14, SH3RF3, SLMAP, SWI5, TBC1D8B, TLK2, TLR4, TMCO4, TRDMT1, TSC22D3, USP9X, VPS45, WASHC3, ZNF134
Column: mmc6.pdf-18-WRB; mmc6.pdf-18-ENSG00000182093

Genes (44): ACADVL, ARPC5, ASPH, ATP10A, ATP6V0E1, BCL9L, BIRC6, CALU, CMKLR2, COL8A1, DDR2, DMXL2, DYNC1I2, FBXW2, FEZ2, FILIP1L, IDH1, KIDINS220, KLC1, MAP3K7CL, MR1, NAAA, PAPSS2, PLEKHG5, PLIN3, POMP, PPP2R5E, PPP3CB, PSMC6, RAB1A, RAB3GAP1, RBMS3, RHBDF1, STYXL1, TBC1D2, TIGD7, TLN1, TMED4, TMEM135, TMEM267, TSPAN13, WDR47, WWP2, ZNF841
Column: mmc6.pdf-19-EIF2AK4; mmc6.pdf-19-ENSG00000128829

Genes (45): ADGRL2, ANXA2, APC, ARL6IP1, BMPR2, CNEP1R1, COL9A2, CPEB1, CPT1A, CTNND1, CTNS, GNAI3, JAM3, LMBRD1, MAGI1, MAP3K2, MAP6, MEF2C, MTPN, NAPA, NRBF2, OPCML, OPTN, PEAR1, PEX13, PHF21A, PPP2R5C, RBM47, RSBN1, SEC11A, SEMA6D, SMIM14, SNF8, SP1, TBX15, TCEAL8, TEAD3, TM9SF3, TMF1, TP53INP1, TRAM1, TRPM7, UBQLN1, ZDBF2, ZNF226
Column: mmc6.pdf-20-PPFIA1; mmc6.pdf-20-ENSG00000131626

Genes (45): AGO4, ARSD, ARSL, BEND7, CCDC91, CDKN1C, CNTLN, DENND4C, FBXW7, FZD6, GCC2, GIN1, GSTCD, KMT2C, LHX2, MTMR10, NIPBL, PAN2, PHF3, POU2F1, PXMP4, RBMS1, RRAGC, RUNX1T1, SBNO1, SESN3, SLC35E2B, SLC38A9, STON2, TNRC6B, TYW5, YIPF4, ZBTB20, ZFHX4, ZFP14, ZNF25, ZNF277, ZNF285, ZNF429, ZNF440, ZNF462, ZNF554, ZNF618, ZNF655, ZSCAN30
Column: mmc6.pdf-21-BIVM; mmc6.pdf-21-ENSG00000134897

Genes (43): ARID2, BCLAF3, BPTF, BTBD7, C1RL, CREBRF, CSRNP3, DOCK3, EP300, ERLIN2, ETV1, FAM76B, FIGN, IFT80, KPNA5, LCORL, MIMS2, MINDY2, MTX3, MYO9A, NCOA1, NKTR, NNT, ODF2L, PBX1, PIK3R1, PPP1R9A, PRTG, REV3L, RFX3, SHPRH, SIM1, SOS2, THAP9, TMEM260, TRAPPC13, TTC14, UBN2, USP47, VPS13B, WDFY3, ZFP36L1, ZNF704
Column: mmc6.pdf-22-SESTD1

Genes (44): ARID2, BCLAF3, BPTF, BTBD7, C1RL, CIRSR, CREBRF, CSRNP3, DOCK3, EP300, ERLIN2, ETV1, FAM76B, FIGN, IFT80, KPNA5, LCORL, MIMS2, MINDY2, MTX3, MYO9A, NCOA1, NKTR, NNT, ODF2L, PBX1, PIK3R1, PPP1R9A, PRTG, REV3L, RFX3, SHPRH, SIM1, SOS2, THAP9, TMEM260, TRAPPC13, TTC14, UBN2, USP47, VPS13B, WDFY3, ZFP36L1, ZNF704
Column: mmc6.pdf-22-ENSG00000187231

Genes (45): ACVR2A, ADAM10, ATP9A, BAZ2A, BNC2, CHD9, CREBBP, DZIP3, EEA1, FGF12, FNIP1, FOXN3, GRIP1, HERPUD2, ICE2, KDSR, KIDINS220, LRIG2, MACROD2, MAF, NBPF11, NOL8, NR2F1, PDIK1L, PHC3, PHF20L1, PTAR1, PTPRD, RC3H2, RTKN2, RUFY3, SORL1, SOX2, TAB3, TBC1D32, TBL1XR1, TSHZ1, TTBK2, USP51, WDR7, ZBTB44, ZMAT1, ZNF148, ZNF268, ZNF557
Column: mmc6.pdf-23-SBF2; mmc6.pdf-23-ENSG00000133812

Genes (45): ABHD18, ABRAXAS1, APLF, ARHGAP6, BBS9, BRD10, CCDC191, CDK13, CDS1, CENPC, CEP104, CNTN6, ERAP2, ERCC6L2, ERI2, ETFBKMT, GULP1, KCTD1, KLHL24, LRRC49, MRTFB, NALCN, NDUFA5, NF1, NR3C2, PHIP, RBL2, RNF13, RNF38, RSRC1, SEMA3A, SENP6, SIX3, SOX5, SOX6, TBL1X, TM4SF18, TNRC6C, TRIQK, UBXN2B, UVSSA, ZNF250, ZNF280D, ZNF516, ZNF621
Column: mmc6.pdf-24-TENM4; mmc6.pdf-24-ENSG00000149256

Genes (43): ADAMTS5, AGTPBP1, BCHE, BRWD1, CHURC1, CPLANE1, DENND6A, DNAH14, EYA1, FOXO3, GPC4, HDAC9, HIPK1, HNMT, IRS2, KANSL1, LANCL1, MECOM, MMUT, MSI2, MYCBP2, NFIX, NPHP1, NR2C2, PCLO, PELI2, PLEKHH1, SBSPON, SEMA3C, SFSWAP, SNX1, SNX13, SPOCK1, TIAM2, TTC28, TTLL7, UBE3D, UNC80, UST, VEZF1, ZBTB18, ZMAT3, ZNF33B
Column: mmc6.pdf-25-FAN1; mmc6.pdf-25-ENSG00000198690

Genes (45): ADGRL4, AFAP1L2, ANAPC16, ATM, CEP44, CHM, CNTN4, EFR3A, EPC1, ERC2, FAABTP, FAM114A2, FBXO11, FCHO2, INTU, KCND2, KIF3A, LCA5, LIFR, LRRC27, LRRK2, MAP7, OSBPL3, PAIP2B, PKN2, PPARGC1A, PPFIA2, PTPRJ, RABL2B, RALGPS2, RSF1, SCN2A, SETD2, SHROOM4, STRBP, STX3, TFDP2, TMEM154, TMEM67, TSLIG2, VPS50, WDR19, ZCCHC14, ZNF507, ZNHIT6
Column: mmc6.pdf-26-ZNF555; mmc6.pdf-26-ENSG00000186300

Genes (44): ALPK1, ANGPTL1, ANK2, CBFA2T2, COX15, DCLRE1C, DHFR2, DIP2C, EAPP, EFCAB11, ELMOD2, EVI2A, FAM149B1, FSTL5, GAB1, KRIT1, KRR1, LRCH2, MDM4, NHLRC2, OMA1, PECR, PNISR, PPARG, PRMT9, RAB11FIP2, RBM43, RRM2B, RUNX2, SLC25A27, SMAD4, SPART, SPATA7, STAU2, TBC1D15, TRAPPC8, VANGL1, VAV3, VPS36, WNK1, ZFYVE16, ZNF197, ZNF596, ZNF674
Column: mmc6.pdf-27-KCNB1; mmc6.pdf-27-ENSG00000158445

Genes (45): ABI1, AGL, ATF7IP, ATG2B, BRWD3, CAPS2, CARF, CERT1, EIF4A2, FAXC, FBXL17, FBXO21, G2E3, GALM, HLF, IKZF5, ITIH5, KBTBD7, KLHDC1, LAMTOR3, LEPROT, MTUS1, OSBPL10, PAN3, PCNP, PPOX, RAB29, RCOR3, RIC3, RNF180, SCAPER, SESN1, SPEF2, TAF8, TENT2, TMEM132B, TMT1A, TRMT1L, UBLCP1, UFL1, WASL, ZMYND11, ZNF480, ZNF608, ZNF69
Column: mmc6.pdf-28-PIKFYVE; mmc6.pdf-28-ENSG00000115020

Genes (44): AASDH, ACBD5, AGA, ANK1, ANKAR, BEAN1, C14orf39, CRYZL1, DRC11, ECT2, EFCAB14, EPB41L4A, EXOC4, FAM135A, FOXP2, FUT8, GSAP, HECTD4, KAT5, MAMDC2, MAP3K4, MBD5, MON2, NR1D2, NR6A1, PAAF1, PAIP1, PATJ, POLI, RAD17, RAD54B, RHOBTB1, RHOBTB3, SIX6, SPAG16, SPRYD4, TLL2, TMOD2, ZMYM2, ZNF431, ZNF44, ZNF518A, ZNF780B, ZNF81
Column: mmc6.pdf-29-SPAST; mmc6.pdf-29-ENSG00000021574

Genes (45): AASS, ACVR2B, ADAMTS3, ANKIB1, ARHGAP26, ARRDC3, ASF1A, BICRAL, BMI1, CAV1, CCND1, CDC42BPA, CEPT1, CFL2, CNN3, DCAF8, DCUN1D1, DMXL1, EDA2R, LAMC1, LASP1, LRIG3, MAL2, MBTD1, MYBL1, NCOA2, NCOA3, NTNG1, NTRK2, PCCA, PCDHAC1, PIAS1, PKIB, PTPN13, SAMTOR, SCAF8, SLC40A1, SMAD6, SMARCA2, STX17, SUPT3H, TGFA, USP25, VPS45, WDSUB1
Column: mmc6.pdf-30-SMARCE1; mmc6.pdf-30-ENSG00000073584

Genes (45): ABCA1, ACADSB, ACTR2, ADD1, AP1G1, BNIP2, CDIPT, CERCAM, CNOT4, CSDE1, DCTN6, DNAJB4, DYNC1LI2, DYRK2, FBXL5, FYCO1, GBF1, GNB5, HIF1A, ITCH, KLHL20, MAPRE3, MORF4L1, MXI1, NFAT5, NRBP1, PAFAH1B1, PDHB, PDPK1, POLR3A, PRKAR1A, QSOX1, RAB30, RAB5B, REEP5, RHOC, SH3GLB1, SHOC2, SLK, SPCS1, TAX1BP1, TRAF3IP2, UBC, WDR37, XIAP
Column: mmc6.pdf-31-TMEM9B; mmc6.pdf-31-ENSG00000175348

Genes (45): ACAP2, ACOX1, ARHGAP12, ARHGAP35, ARSJ, BBX, BCAS4, BHMT2, C6orf120, CHIC1, COX19, DCTN5, ERGIC2, FEZ2, FHIP2A, GOLGA1, GOLGA2, GPR155, IQSEC1, KLHL28, LUZP2, LYSMD3, MAVS, MINK1, OCIAD1, PDZD11, PIP4K2C, RGMB, SAMD12, SAMD8, SERF2, SIKE1, SLC25A46, SLC35F5, SREK1IP1, SUCO, TMEM127, TNKS2, TPRG1L, TTPAL, UBE2Q2, UBFD1, VPS53, YIPF4, ZBTB4
Column: mmc6.pdf-32-CRIM1; mmc6.pdf-32-ENSG00000150938

Genes (45): ADGRB2, APBB2, ATG2A, ATP6AP1, BTBD9, C14orf119, CACUL1, CAMK2D, CCDC50, CELF2, DOCK5, DSTYK, EML1, EPHA5, GOLGB1, HMGA2, JAZF1, KAT2B, KCNMA1, MAN2B2, MBNL1, MFN1, MMP2, NKIRAS1, OGA, PAFAH2, PFN2, PIK3C3, PON2, PRR15, RAB11FIP5, RAB21, RAB3B, RIT1, RNF6, SERINC1, SMARCD3, SNX3, SPTLC1, TAOK1, TMEM242, UBE2W, USP32, ZBTB7A, ZDHHC17
Column: mmc6.pdf-33-AAK1; mmc6.pdf-33-ENSG00000115977

Genes (45): ABL2, ANXA2, CDK6, CTSA, DDX6, DHDDS, EHD3, FAM13B, FGF5, FIBIN, FNDC3B, GNAI3, GNAQ, IGF2BP1, JCAD, JRKL, KIF13A, LAMP1, LAMTOR5, LCLAT1, MAP3K13, PALLD, PGRMC2, PLEKHM1, PTP4A2, PURA, RBFOX2, RBMS2, RHOBTB1, SETD7, SLC35A5, SORBS2, SYT1, TBC1D20, TBC1D8B, TBCEL, THRA, TIMP2, TMEM25, UHMK1, WASF3, WDR26, XRN1, ZDHHC1, ZNF134
Column: mmc6.pdf-35-PAFAH1B2; mmc6.pdf-35-ENSG00000168092

Paper: PMC12902236 (part 1 of 2)
